Source: Rummagene, which extracts columns of genes from supplementary tables. Genes are given as human symbols even where the study used another organism, and not in the table's order.

Genes (138): SLCO1B1, SPP1, MPO, INSR, CXCL8, CYP1B1, IL2, TGFB1, OPRM1, NR1I2, F3, SP1, ESR1, MAPK14, SLC6A3, NR1I3, E2F1, SLC6A2, EIF6, CCK, BCL2, AHR, FAS, CHEK1, IFNG, AR, NCOA2, TNFSF10, HNF1A, BDNF, GSTP1, MAOB, HMOX1, CDKN1A, CCNB1, CASP8, AKT1, MMP2, CYP1A1, STAT1, MMP9, CXCL11, CCL2, ACHE, NFKBIA, DPP4, COL3A1, CAT, GSTM1, NOS2, SLC22A5, ABCG2, PTGS1, GSK3B, HNF4A, CDK1, CDK4, RELA, PPARG, CCND1, MAPK1, HERC5, CTSD, IL4, CXCL2, PIM1, BCL2L1, HIF1A, SLC2A4, CASP3, CYP1A2, JUN, CCNA2, MYC, PRKCA, PPARA, ADRA1A, OPRD1, F7, TNF, MAPK3, ALOX5, EDN1, VCAM1, ICAM1, KDR, BIRC5, HMGCR, PLAT, IL6, RXRA, ABCA1, DIO1, PTGS2, MAOA, ADRB2, SOD2, CXCL10, FOS, EGFR, VEGFA, ADRA1B, IL1B, PTEN, TEP1, ESR2, CASP9, TP53, CYP3A4, GSTM2, POLD1, HSPB1, SULT1E1, SLC6A4, CA2, IL10, BAX, SELE, MMP1, PGR, NCOA1, AKR1B1, PLAU, LPL, NOS3, PON1, XDH, PRKCB, CREB1, SREBF1, COL1A1, NR3C1, FASN, NR3C2, SOD1, CDK2, ABCB1, POR
Column: Table2.XLS-drug_target-gene_name
Caption: Click here for additional data file

Genes (120): SLC2A4, CDK4, IL1B, STAT1, ESR1, HMOX1, SREBF1, EGFR, IL6, TEP1, MYC, PLAU, GSTM1, COL3A1, ALOX5, MMP9, TGFB1, SELE, PTGS2, MAOA, CTSD, CHEK1, NCOA1, PGR, ICAM1, CAT, PPARA, EDN1, CDK2, PON1, POR, CCND1, JUN, HSPB1, SLC6A3, CASP9, PLAT, SOD1, SP1, VCAM1, ADRA1B, BCL2L1, CASP8, FAS, SLC6A2, SPP1, INSR, BAX, CCNB1, SLCO1B1, MAPK1, COL1A1, CCK, IL2, AHR, XDH, PPARG, F7, VEGFA, ADRB2, BDNF, FOS, ESR2, SLC6A4, HIF1A, AR, PTGS1, GSTP1, TP53, RELA, GSTM2, TNF, MMP2, NCOA2, SULT1E1, KDR, CCL2, AKR1B1, LPL, CXCL10, EIF6, IL10, GSK3B, NR3C2, ADRA1A, MAOB, SLC22A5, FASN, CDKN1A, BCL2, AKT1, CYP1A2, HNF4A, MPO, MMP1, NR3C1, ABCA1, ABCB1, PRKCA, CASP3, NR1I2, E2F1, MAPK14, BIRC5, PIM1, PTEN, DPP4, IFNG, ACHE, CCNA2, CYP1B1, NOS3, HMGCR, F3, IL4, MAPK3, OPRD1, CYP1A1, CXCL11, TNFSF10
Column: Table3.XLSX-LIHC_target-gene_name
Caption: Click here for additional data file

Paper: PMC9852871
